Paper: PMC2868587
Gene lists read by software from the paper's tables and supplementary files (Rummagene). Names were converted to human gene symbols, whatever the organism studied; row order is not kept.

Column: v1.xml-Table_3-Gene
Genes (14): CRYL1, ESD, GTF3A, HMGB1, ITM2B, MRPL57, MTMR6, NBEA, PSPC1, RB1, RNF6, TPT1, TUBGCP3, UBL3
